Paper: PMC7346080
Source: Rummagene, which extracts columns of genes from supplementary tables. Genes are given as human symbols even where the study used another organism, and not in the table's order.

Column: aging-12-103294-s005..xls-No-DP_vs_Serious-DP-Unnamed_13
Genes (141): ADARB1 AGT AHR AKAP14 AKT3 ANKRD18B AOPEP ARHGAP25 ARHGAP40 BEX1 BMP2 CABLES2 CCN2 CCN5 CD99 CERCAM CHIT1 CHN2 COL11A1 COL9A3 CRACDL CXCR4 CYB5R3 DGCR2 DIDO1 DIRAS2 DOCK11 DOCK8 DTNB ELAVL2 ELOVL5 ENPP1 ERRFI1 ETV3 FAAH FAM20C FAM3B FANCC FMOD FRMD3 GADD45G GALNT2 GAS6 GCLC GCNT2 GDA GLE1 GNA12 GPR183 GPRASP1 GPRASP2 GPRASP3 GYG2 H3C11 H4C13 HAAO HDAC9 HRH3 IARS1 ID4 IER5L IL1RN ING1 INHA INPP5A IRF2BP2 ITGB8 KCNK15 KLF6 LAPTM5 LCA5L LGALSL LONRF3 MAP3K4 MGAT4A MYB NFAM1 NFIL3 NINJ1 NINL NTM OLFML2A OMD OR2B6 PABIR3 PGM5 PHYHD1 PIERCE1 PLPP4 POFUT2 POU3F3 PRELP PRXL2B PTCH1 PXDN RASEF RNF185 RSPH9 RUSF1 SAMD5 SCEL SEMA4D SERHL2 SERPINB6 SET SKAP2 SKI SLC16A12 SLC25A1 SLC25A30 SLC35F5 SLCO4A1 SMOC2 SNTG2 SOD2 SOWAHD SPTAN1 ST6GALNAC5 SUCO TACR1 TAGAP TFAP2A TGM2 TLR4 TRIL TSGA10 TSPAN1 TTPAL TTYH3 TUBB2A UBD VAMP3 VEGFA XG ZDHHC12 ZFAND5 ZNF267 ZNF483 ZNF674 ZSCAN12 ZSCAN23

Column: aging-12-103294-s004..xlsx-lncRNA-mRNA_coexpression_networ-Table_S3_Properties_of_lncRNAs_and_mRNAs_in_lncRNA-mRNA_co-expression_network
Caption: 1. All of the mRNAs and lncRNAs involved in the networks were shown in **Supplementary Table 3**
Genes (548): ABI3BP ABRACL ACAA1 ACAN ACTA2 ADAMTSL1 ADARB1 ADCY8 ADGRD1 ADGRG2 ADH1B ADH1C ADRB1 AGK AGRN AIF1 AIM2 AKAP19 AKT3 ALCAM ALPK2 AMY1B AMY1C ANGPTL2 ANK3 ANO2 AP3B2 APBA1 APBB2 APOBEC3H APP AREG ARFGEF2 ARHGAP31 ARHGAP40 ARRDC2 ASPH ATP10A ATP6V1B2 ATP9A BATF BAZ1A BBS10 BCL2L1 BEX2 BMP2 C11orf96 C18orf54 C1QTNF3 C2CD2 C8orf48 CA3 CABCOCO1 CALU CAMK2N1 CAP2 CAPS CASD1 CASP10 CASP4 CATSPERD CAV1 CCDC152 CCDC170 CCDC181 CCDC190 CCDC89 CCL26 CCN2 CCN5 CD109 CD164 CD320 CD44 CDHR3 CDK14 CDK18 CDON CDR2 CEACAM3 CERS6 CFAP144 CFAP184 CFAP210 CFAP251 CFAP91 CFB CFP CH25H CHCHD1 CHCHD4 CHRDL2 CHRM2 CHST2 CHST3 CHSY3 CIMAP3 CLDN19 CLDN4 CLDN7 CLMP CLTB CLXN COL11A2 COL1A1 COL6A3 COLGALT2 COXFA4L2 CPA3 CPNE5 CPNE6 CRIM1 CRK CRTAP CRYGN CRYM CSNK1A1 CSRP2 CST1 CST2 CUTC CXCL17 CXCL8 CYB5A CYB5R2 CYB5R4 CYBRD1 DCAF5 DCUN1D4 DDIT4L DEFA3 DENND2D DGKG DHRS9 DISP1 DLX5 DMP1 DMWD DNAAF4 DNAH1 DNAJB6 DNAJC30 DPEP1 DPP6 DPYSL2 DRC10 DRC12 DRC2 DRC3 DRC8 DRC9 DRD5 DSEL DYNLRB2 ECE1 ECSIT EDA EFNA1 EGF EGLN1 EHF ELAPOR1 ELAVL2 ENAH ENO2 ENOX1 ENPP1 ENPP2 ENPP6 EPS8 ERC1 ERRFI1 ETV1 EYA4 F3 FABP6 FAM162B FANK1 FASTKD4 FAT1 FAT3 FBN3 FBXW7 FDCSP FGFBP2 FHAD1 FIGN FILIP1L FKBP10 FLACC1 FLNB FLRT2 FLRT3 FLT1 FMO5 FMOD FN1 FSD1L FXYD3 FZD2 FZD9 GABRA2 GABRB2 GADD45B GAL GALNT3 GAPT GCLM GDA GIPC2 GJA1 GK GLIPR1 GLIPR2 GLRA3 GNA12 GOLIM4 GOLM1 GPC1 GPER1 GPIHBP1 GPM6A GPM6B GPNMB GPR107 GPR171 GPR75 GRB10 GRIK1 GSTA1 GUCY1A1 GYG1 HCAR2 HCAR3 HFE HILPDA HSPB8 HSPD1 HTR4 HYCC1 IBSP IFI16 IFITM10 IFITM5 IFT54 IGFBP1 IGFBP2 IL13RA2 IL1R2 IL33 IL6ST INF2 INPP5A IRX2 ITGA3 ITGA5 ITGB8 ITK ITPKC JAKMIP1 JPH2 KCNH6 KCNIP4 KCNJ15 KCNK2 KCNMB4 KCTD3 KDR KIAA0232 KIF21A KLHDC7B KRT23 LAMA4 LCN2 LDHA LEPR LGALSL LIMCH1 LIPE LIPH LIX1 LOC100288966 LOC389831 LPCAT1 LRP2 LRRC10B LRRC23 LRRC34 LRRC46 LRRFIP1 LRRFIP2 LRRIQ1 LSAMP LYAR LYN LYST MAFK MALT1 MAMLD1 MAP3K19 MAP3K8 MAPK12 MARVELD3 MATN2 MATN3 MBP MED16 MEPE MFAP3L MFGE8 MGAT5 MGST1 MID1 MIMS1 MIPEP MLF1 MNT MPZL2 MSANTD3 MT1A MTUS2 MYB MYH11 MYO1C MYORG MYZAP NACC2 NAT9 NCOR2 NDN NDNF NEDD4L NEDD9 NEK7 NOG NPFFR1 NPFFR2 NQO1 NR1D1 NRARP NSUN5 NT5DC3 NTRK2 NTS NWD1 NYAP1 ODF2L OLFML2A OPRK1 OR5H6 P3H2 PACRG PALLD PARD3B PCDH1 PCDH7 PCDHB10 PCDHGB7 PCDHGC3 PDK4 PEBP4 PIERCE1 PIH1D2 PITPNM3 PKIB PLCL2 PLEKHG4B PLEKHH2 PLPP2 PLXNA2 POFUT2 POSTN POTED PPEF1 PPFIBP1 PPM1K PPP1R1C PPP1R3B PRAG1 PRELP PRL PRRG1 PRRX1 PTGER3 PTPRD PURB PXDN PYGB PYHIN1 QKI RAB34 RAB38 RAB3IP RAD23A RAPGEF2 RAPH1 RARRES1 RARRES2 RASEF RAVER2 RBMS3 RCAN1 REEP1 RETREG1 RGS18 RHOBTB2 RHOBTB3 RHOD RIBC2 RIC1 ROCK2 RPGR RPS6KA2 RRP1B RSPH1 RSPH4A RSPH9 S100P SACK1D SACM1L SAMD4A SAMD5 SAXO2 SCAF1 SCIN SCRG1 SCUBE1 SDC2 SEC31A SEMA3B SEMA3E SERPINE2 SESN3 SFN SFTPC SGCE SH3TC2 SHISA6 SHOX SLAMF6 SLAMF7 SLC27A2 SLC35E1 SLC4A2 SLC8A3 SMARCA1 SMOC1 SMOC2 SNCA SNRPN SNTG1 SNTN SOBP SOCS2 SORCS1 SOX2 SOX5 SOX6 SPATA18 SPECC1L SPMIP6 SPOCK3 SPP1 SPTLC3 SREBF1 SSX2IP ST14 STBD1 STEAP1 STEAP1B STMN2 STOX1 SUSD5 SYCP2L SYNE1 SYNM SYNPO SYNPO2 TAS2R4 TBC1D8 TBXT TCAF2 TCEAL5 TCEAL7 TEKT1 TEKT3 TES TEX14 TFCP2L1 TGFB3 TIAM1 TLCD4 TMEM100 TMEM163 TMEM200A TMEM200C TMEM25 TMEM263 TMEM35A TMEM45A TMIE TNFSF13B TNIK TNNC1 TNNT2 TNS3 TPD52L2 TPM1 TRIM4 TRIM52 TRPS1 TSPAN1 TSPYL2 TTC7B TTN TUBB2A TUSC1 TXNIP UBL4B UGP2 UGT1A3 UGT1A8 USH2A VCX2 VEGFA VEPH1 VLDLR VMO1 VSIG2 WASL WFDC10B XBP1 YAP1 YEATS2 YIPF2 YIPF5 YWHAH ZBTB20 ZBTB49 ZNF385A ZNF385B ZNF385D ZNF440 ZNF532 ZNF608 ZNF711 ZNF727 ZSCAN16

Column: aging-12-103294-s003..xls-No-DP_vs_Serious-DP-Unnamed_13
Genes (129): ABLIM3 ACTA2 ADAMTS19 ADGRD1 ADH1A ADH6 AFAP1L1 AGK AHR ALDOC ANK1 AP3B2 APP ARHGAP15 ASB1 ATP6V1C1 BDNF BNC2 CACNA1G CARD8 CD109 CDH13 CDK6 CDKN2B CFAP70 CFLAR CHL1 CHRM2 CIMIP2B CYP11A1 CYP4Z1 DAAM2 DDIT4L DIAPH3 DLGAP1 DLGAP4 DPP6 DSG2 EDIL3 EMP2 ENTPD1 FAM3D FBXL13 FCGR1A FLI1 FOSL2 FOXD1 FUT8 GATA2 GBP5 GLYATL1 GREM1 GTSF1 IER5L IKZF3 IQSEC3 ITGA4 ITGA5 KCNE3 KCNMB2 LAMA4 LRSAM1 LYZ MAN2C1 MAP3K4 MAST4 MBP MELTF MMP10 MNT MRAP MYH11 MYLK MYO9A NAV2 NEK11 NPHP3 NQO1 NREP NT5DC3 NTRK3 PAAF1 PAPLN PATJ PCDH9 PCED1B PDE5A PGAP4 PHEX PHKA2 POPDC1 PRICKLE2 PTCH1 PTPN21 PTPRD PTPRG PXYLP1 RAB40A RASGRF2 RBMS3 RBPMS RHOBTB2 RHOBTB3 SAMD12 SEL1L3 SKAP1 SLC2A1 SLC6A12 SLC8A3 SOBP SPTBN1 SYNM TCAF2 TEAD1 TES TLCD4 TM4SF18 TMEM132A TMEM178B TMEM25 TNRC18 TRIL TRIM52 TTC28 TTN UNC5B VLDLR YAP1 ZNF385A

Column: aging-12-103294-s006..xls-No-DP_vs_Serious-DP-Unnamed_13
Caption: and 38 significant pathways corresponding to the up and down-regulated mRNAs respectively (P < 0.0**5**)
Genes (281): ABHD6 ABLIM2 ACBD5 ACOX2 ACTN2 ADAM23 ADAMTS13 ADAMTS17 ADCY8 ADGRD1 AKAP14 AKR1B10 AKR1B15 ALKBH5 ALOX5AP AP2B1 APLN ARFGAP1 ARHGEF17 ARRDC2 ASAP2 ASB1 ATG4D BATF3 BBOF1 C19orf38 C2CD2 C9orf40 CAMK2N1 CCDC74A CCDC8 CD2 CD22 CD24 CD300A CD300C CD58 CD82 CD93 CDH2 CEP44 CERS6 CFAP43 CHST4 COL20A1 COL6A3 COPS8 COXFA4L2 CPLANE1 CRACDL CXorf49 CYP3A43 DAAM2 DCTN1 DLL1 DMBT1 DMKN DNAI2 DNAI7 DNASE1L3 DOC2B DPP6 DSP DTNA DYNLT2B EEF1A2 EMP2 ENPP6 EOMES EVI2A EVI2B EXT2 FAM20C FAM229B FAM3D FBLN1 FBXO45 FFAR2 FHDC1 FHIP1A FLNB FN1 FOXD1 FOXP1 FOXQ1 FRMD8 FXYD1 FXYD3 GBP2 GBP4 GBP5 GBP7 GIMAP8 GLCE GLG1 GLRA3 GMEB2 GNA12 GPSM1 GRB10 GZF1 H1-2 H2BC5 H2BC9 H3C10 H3C11 H4C13 HAAO HDAC9 HFE HHLA2 HPF1 HPGD HPN HPSE HTRA1 HUNK IDUA IFITM5 IKZF1 IL1B IL1R2 IMPDH1 ING2 INHA INSL4 IQUB IRAG2 IRF4 ISCA2 KCND3 KCNN1 KIF6 KISS1R KLF7 KLF8 KRAS LAMA4 LGALS9C LRP1 LRP5 LRRC2 LRRIQ1 LRSAM1 LY96 MARVELD3 MDH1B MED16 MFAP3L MGAT1 MGAT4A MGST1 MISP MOB1A MTR MUL1 MYL3 NAT9 NIBAN2 NIPBL NKD2 NLRP3 NOVA1 NTRK2 OAF OLFM2 OR2B6 OR5H14 OR5H6 P2RY2 PABIR3 PCNX3 PDGFA PDK4 PEX11A PEX12 PGAP2 PGM5 PGPEP1L PHACTR2 PHLPP2 PHRF1 PI3 PIGT PIK3R2 PINX1 PKP2 PLA2G2A PNMA8A POGLUT3 POPDC1 POSTN PPP2R3A PRIMPOL PRRC1 PRXL2B PTCH1 PTPDC1 RAB37 RABL6 RARRES2 RASSF7 RBM15 RDH10 REPIN1 RHOBTB2 RIBC2 RLN2 RNF19A RNF212 RNLS ROCK2 RREB1 RSBN1L RSU1 RTKN RTL8C RWDD4 SAXO2 SCN1B SEC31A SEPTIN11 SEPTIN6 SH2D2A SH2D3C SHCBP1L SIRPB1 SLC18B1 SLC20A1 SLC38A4 SLC44A2 SLC9A3 SLFN12L SMARCA1 SNRPN SNURF SOWAHD SOX21 SOX6 SPAG1 SPIRE1 SPRED2 SRD5A2 SSX2IP SUCLG2 SYNM SYNPO2 TAAR2 TACSTD2 TAF6 TBC1D24 TCIRG1 TENT4A TGFA TMEM129 TMEM202 TMEM259 TMIE TNFRSF10A TNS3 TPBG TRAPPC11 TRIM29 TRIM4 TRPM6 TSGA10 TTYH3 UBE2QL1 UBL4B UPK3A VNN2 WASL WDFY2 WDR54 WDR93 YIPF2 YWHAH ZNF135 ZNF426 ZNF608 ZNF674
